Source: Rummagene, which extracts columns of genes from supplementary tables. Genes are given as human symbols even where the study used another organism, and not in the table's order.

Genes (5): ANGPT1 IBSP GAPDH PECAM1 RUNX2
Column: v1.xml-Table_1-Gene

Paper: PMC8596330
